Paper: PMC8740065
Gene lists read by software from the paper's tables and supplementary files (Rummagene). Names were converted to human gene symbols, whatever the organism studied; row order is not kept.

Column: Table1.XLSX-Sheet1-860_metabolism-related_genes_MRGs
Caption: Click here for additional data file
Genes (859): P4HA1, ALOX12B, PLD2, AGPAT2, MGLL, PDE7A, TRDMT1, GSTO1, LPL, TRMT11, CYP2D6, PLCD1, ASMT, CMAS, FMO5, MDH1, AHCY, GGT5, NUDT9, GMPS, FMO2, IDH2, SPHK2, AZIN2, CYP2A6, NPR2, PLCG1, EHHADH, POLR2G, PTGS2, IPMK, AGK, FLAD1, COMT, GALE, POLE4, CYP26B1, CYP2S1, POLR3C, SEPHS2, PYGB, ALOX12, PDE4D, LCMT1, PIP4K2C, LYPLA2, GGT6, CYP4A11, HADH, GSTM5, ADCY7, GCLC, SGMS1, ARG1, GPX7, CA6, PLCG2, POLA2, PIK3CB, ODC1, HEMK1, AGL, LPGAT1, PAFAH1B3, PNMT, MPI, GPD2, BST1, PDE1B, LTC4S, GLUD1, GSTM3, ME1, CKB, CD38, ACMSD, CYP2E1, MTHFD1, BLVRB, SRM, ENTPD2, DEGS1, CYP2U1, TPI1, ADI1, METTL6, MGST2, UGT1A6, ALDH5A1, POLR1D, MTMR1, PHGDH, SHMT1, GNPDA1, UGT1A1, B4GALT6, FECH, ACP6, PI4KA, SI, ACP5, HAO1, ALLC, ME2, POLR2H, GALC, POLE2, GPD1, NT5C, PIK3C2A, ISYNA1, ANPEP, PIK3CD, HADHB, GNPNAT1, FAH, ACO2, SPTLC2, GALK1, GCDH, ADSL, HGD, CPT1C, IMPA2, DNMT1, ENPP2, NME5, HIBCH, ME3, ADCY3, PLA2G12B, SYNJ1, HCCS, INPP5A, TYRP1, UCK1, ENTPD5, XDH, AKR1C3, ENOPH1, BDH2, ACAT1, SMS, CA5A, CS, IDH1, UCKL1, POLR3B, CYP1A2, PDE10A, NME1, OGDH, LCT, CHST12, CA7, POLR1C, DCT, ALDOB, AKR1C1, HDC, CYP2C18, PIK3C2G, MAT2A, ALDH9A1, GSR, ACP2, GMPR2, CYP26A1, DUT, CTPS1, OGDHL, ADH7, PTGES, GUCY2F, AOX1, POLR3K, AGPAT4, ALDH4A1, PGP, LDHB, POLD3, PRODH2, CA2, NANP, PLA2G3, OCRL, NADK, GSTT2, PLA2G7, LCLAT1, CDA, PIK3C2B, GLUL, ACADSB, UPP1, ENPP1, CA1, CA12, AKR1A1, EPHX2, PDE6C, CES5A, SCLY, POLR1B, GNPAT, POLR1E, GPX2, POLD4, PDE6G, ALDH1A1, PYGM, ALDH3B1, IMPDH2, NAT1, CA4, OXCT1, DLAT, ACSL6, LCMT2, NPR1, RDH8, OAT, GPX1, PDHB, GLO1, PLA2G2D, ADCY8, PNLIPRP2, PLCZ1, PYGL, PAFAH2, INPP5B, PNPT1, CHIT1, SUOX, OXCT2, ITPA, CYP3A43, LDHC, CHKB, SMPD1, ADCY6, ALOX15, GSTM2, DPYD, IMPDH1, GSTM1, PLCE1, MTMR2, SGPP2, IDO1, PDE4B, CA3, ALAD, AADAT, HK1, NME6, ACY3, CES2, UGCG, LDHAL6A, UPRT, PDE6B, PSPH, PGM2L1, AMD1, CKM, TPH2, ASL, ETNK1, ETNK2, UPP2, GNMT, NNMT, SGPP1, GUCY2C, AKR1B10, ITPKA, NUDT12, ACACB, ALDH1A3, INPP4B, AKR1C4, TXNDC12, NANS, CA9, AFMID, RRM2B, CYB5R3, IPPK, PIK3CA, ACSL1, CBR3, UGT2A3, MLYCD, MTHFD2, ADCY5, AANAT, CHKA, DCTD, AK5, DGKI, HAAO, PFAS, HPRT1, ACHE, PDHA1, FBP2, DNMT3B, ACSL5, DDO, AGXT2, MAT2B, NMRK1, GGCT, PLCD4, CAD, OPLAH, DNMT3A, RRM1, KDSR, KMO, DHRS3, SGPL1, ADPRM, G6PC1, HEXA, RDH10, ALDH1A2, G6PC2, BAAT, PNLIPRP1, PFKM, PPAT, APIP, ADCY4, PFKL, AK2, LCAT, DLD, HYI, ECI2, CA8, SMPD2, LDHA, PLA2G6, ACAA2, ADK, MPST, PCK2, GAD2, LDHAL6B, PTGS1, GOT2, ATIC, PGD, GNPDA2, CYP1B1, NEU2, CEL, AHCYL1, DDC, NT5E, POLR2F, AMPD2, CPOX, KYNU, DHRS9, TPO, TREH, LALBA, ECI1, UMPS, PDE3B, GUSB, ITPKB, GYS1, CPT1A, ACADL, PGM2, SMPD3, DGKD, GAL3ST1, PRIM2, GBE1, ASS1, NUDT5, ARSA, PCCB, DGAT2, FMO3, PDE4A, CYP2B6, MAOB, CHST13, AKR1B1, MINPP1, AMT, FADS2, ADCY1, CYP2J2, ACOX1, ADH1A, SULT2B1, POLR2K, LAP3, NT5M, POLR3GL, GMPPA, PLA2G2A, SULT1A1, GOT1, GPT, NNT, MTHFD1L, CYP3A4, GMDS, ALDH3B2, CSAD, PCYT1B, PPOX, ALDH6A1, CANT1, UPB1, LPCAT4, MDH2, NOS3, POLR2A, MBOAT7, GPT2, G6PD, TPH1, POLR2L, SDS, ACSM3, POLR3F, MGAM, B4GALT1, CBR1, DGKG, FMO1, NAT2, HMGCL, PIP5K1C, UGP2, RPE65, PKM, PAPSS1, TH, CYP2C19, CRLS1, HAGHL, ARG2, PLCB1, BHMT, GLYCTK, METTL2B, GGT1, GGT7, GPI, MBOAT1, PIP5K1A, PC, HADHA, PCK1, PCYT2, PDHA2, POLR2J2, SAT1, ENTPD3, PGM3, GUK1, ACADM, PDE1C, FHIT, GSTP1, PCYT1A, GSTA1, RDH5, ACSS1, GAD1, ALDH3A2, ADCY10, NMNAT2, AOC2, SUCLA2, TK2, DNMT3L, MIF, PLA2G1B, CAT, MGST1, CHPT1, HMBS, AK1, POLR2D, GLS2, INPP4A, AGPAT3, HEXB, NOS1, GK, ACY1, DMGDH, PFKFB4, DEGS2, PRPS1L1, SUCLG2, ALOX5, AACS, CPT2, PLD1, PLCB4, PLA2G4A, PNPLA4, ASAH1, ADCY9, POLR3A, CNDP1, CYP2A13, PEMT, GSTM4, PDE9A, GAA, CA5B, IMPA1, UGT8, CYB5R1, DGAT1, ACSS2, RRM2, ACACA, ENTPD6, NAMPT, GRHPR, GSTZ1, ALDH1B1, CP, FPGT, PAICS, GALT, UROD, LIPC, ACADS, PMM1, DCK, GFPT2, DHODH, GFUS, PLCB3, ACSM5, MTMR7, SULT1E1, UGT2B4, DPYS, ADCY2, INMT, ALDH7A1, FTH1, DAO, PTGIS, ABAT, PAPSS2, NMNAT3, BLVRA, CDS1, CDO1, GAMT, ECHS1, ALAS2, LDHD, GPAT2, FTCD, CA14, ACADVL, CDS2, ALDOC, PDE8A, HK2, ACOT12, POLR3D, NIT2, PFKFB1, CHST11, ACOX3, SHMT2, ACSS3, ENPP7, CYP3A5, SUCLG1, ADH6, ALDOA, NEU3, AMPD1, PNLIP, POLR1H, CMPK2, B4GALT2, POLR3G, UROC1, NAGK, PDE3A, PIK3CG, GSTK1, DTYMK, EPHX1, BDH1, AGPS, PRPS2, ENTPD4, GBA3, PHOSPHO1, POLE, MTR, PFKP, GSS, NPL, L2HGDH, PDE6A, NOS2, PRDX6, ACO1, MAOA, AK7, PCCA, MGST3, GLUD2, GMPR, NME7, PLA2G15, POLD2, ACSL3, PLA2G2F, PLCB2, GPX3, ACER3, GCK, ACYP1, POLR2J, GANC, TPMT, EARS2, CTPS2, TYMP, DBH, POLD1, LPCAT1, PTEN, ENPP6, TYMS, UGT2B17, GFPT1, ENPP3, GPX5, AOC1, MAT1A, NME4, CHIA, TAT, NMNAT1, POLR2I, NT5C2, PRIM1, ASNS, LYPLA1, ACSM1, ITPK1, PYCR1, GALK2, CYP2F1, PHPT1, PTGES2, GUCY1A2, SEPHS1, ADH5, GART, DGKH, TXNRD2, ADH1C, FMO4, DGKB, LIPG, INPP5J, DGKE, OTC, ADH1B, PDE6D, CERK, LIPF, CDIPT, PTDSS2, RDH16, RENBP, PDE11A, PDE7B, GYS2, UGDH, DGUOK, KHK, UROS, HMGCS1, HMOX2, GNE, AMDHD1, AOC3, RETSAT, HMOX1, AMPD3, PI4KB, SPHK1, LPCAT3, PAFAH1B2, PGM1, GPX4, POLR2C, TDO2, PGS1, MTMR6, PDE5A, SAT2, PIK3C3, PTDSS1, CHDH, NADSYN1, GUCY2D, AGMAT, ALAS1, CYP1A1, ALDH3A1, GSTA3, INPP5E, MIOX, PLA2G2E, CHAT, AGXT, QPRT, PSAT1, APRT, POLR2E, PIP5K1B, TYR, PRPS1, NME3, DHDH, PFKFB3, ALOX15B, IDO2, NAGS, INPPL1, GSTO2, PNPLA3, NEU4, BPNT1, LPCAT2, GLS, DGKQ, CTH, UAP1, HAGH, CYP2C8, CYP2A7, FBP1, PFKFB2, HNMT, ACAT2, PMM2, PDE6H, ACSL4, PDE8B, ALDH18A1, ACER1, UXS1, RFK, CYP2C9, POLR2B, HMGCS2, AHCYL2, GCLM, RDH11, NUDT2, MMAB, AGPAT1, CKMT2, GLA, HAL, ENTPD1, GSTA4, SYNJ2, PLA2G12A, RDH12, POLR1A, SORD, POLR3H, PDE1A, ALDH2, GCAT, GDA, ADO, COX15, MCEE, INPP5K, IL4I1, PIKFYVE, ACSM2A, UGT2B28, TBXAS1, PIP4K2A, CBS, PTGDS, HPGDS, SARDH, NT5C1A, AK3, PLA2G5, NEU1, MARS2, PAFAH1B1, HK3, GK2, ASPA, PNP, ADA, WARS2, NT5C3A, POLE3, TXNRD1, POLA1, COX10, SPTLC1, CYP4F2, SULT1A2, MTHFD2L, INPP1, UGT2B15, CPS1, PKLR, CMPK1, SGMS2, ADH4, CYP4F3, HPD, GLDC, SRR, MBOAT2, PDE2A, GPAM, GATM, DGKZ, PIPOX, ACP1, HAO2, PIP4K2B, DGKA, TK1, PLCD3, MTAP, P4HA3, GPD1L, ACAA1

Column: Table1.XLSX-Sheet1-44_HP_associated_MRGs
Caption: Click here for additional data file
Genes (43): CRLS1, OGDH, PDHB, NADSYN1, PCYT2, DGKZ, OPLAH, GFUS, BLVRA, ACSS1, PC, GMPPA, CDS2, ENTPD2, LDHB, CA3, GSS, ITPA, DGAT2, SGPP2, DEGS2, DGKH, ENTPD6, CANT1, GPX2, DEGS1, AKR1B1, PYGB, PIK3CA, LYPLA2, PI4KB, DGKI, PMM2, IDH2, ASS1, APRT, B4GALT2, PAPSS1, BDH1, AGPAT2, SMPD2, PAFAH1B1, ALOX15

Column: Table1.XLSX-Sheet1-25_metabolic_signature_genes
Caption: Click here for additional data file
Genes (25): DEGS2, ENTPD2, GSS, ENTPD6, CANT1, PAFAH1B1, ITPA, BLVRA, OPLAH, PIK3CA, PC, AKR1B1, DEGS1, ASS1, OGDH, SGPP2, PAPSS1, IDH2, LDHB, DGKZ, CRLS1, GMPPA, GFUS, BDH1, PMM2
